Paper: PMC12562983 (part 1 of 2)
Gene lists read by software from the paper's tables and supplementary files (Rummagene). Names were converted to human gene symbols, whatever the organism studied; row order is not kept.

Column: fgene-16-1663827.nxml-TABLE_2-Isoform_dependency
Genes (7): DMC1, HSF1, EXO1, BABAM1, BRCA1, FANCA, CHAF1A

Column: fgene-16-1663827.nxml-TABLE_2-Locus_of_A-to-I_editing
Genes (9): PCLAF, RBBP4, RAD51B, POLH, SHLD2, SMG1, ALKBH1, ATR, CNTRL

Column: fgene-16-1663827.nxml-TABLE_2-Unnamed_3
Genes (7): MRE11, CLSPN, PCLAF, TOP3A, HSF1, UVRAG, POLH

Column: Table2.xlsx-Table_S2-Table_S2_A-to-I_edited_gene_transcripts_identified_by_Epiplex_assay_in_wild-type_p150_KO_and_p150_p110_KO_cells
Genes (975): NTAQ1, MAP3K5, ADAM22, ADGRE5, ICMT, MARK3, C1orf159, LNPK, KLHL22, ZNF780B, CHD4, TTC39C, SPINDOC, CTSZ, SELENOO, PHF7, TRIM35, DHX33, ZNF726, ZSWIM1, FBXL4, C11orf58, SREBF2, AFMID, FBXL19, GSPT1, STK33, FTSJ1, PGBD4, TSLIG3B, SNX14, PEX16, LOC124900163, PPM1A, ADA, KDM4A, XKR6, DAB1, TNK2, CEBPZOS, POFUT4, SENP5, TFDP2, ALKBH1, ZNF69, MAPK1IP1L, CNN2, PSMA2, CD48, MED13, RBFOX2, TRAF2, SCMH1, GEMIN6, TTLL3, TMEM106A, IFNAR2, ATM, SLC25A33, DTL, WDR12, VTI1A, ZNF589, CDC73, TCFL5, PIEZO2, DOCK2, IDH2, PEDS1-UBE2V1, ZNF718, BCL2L2-PABPN1, PRKDC, SMCHD1, LRCH3, LARP4, LMNB1, MTRES1, PPM1K, FAM13A, SNX25, NPIPB13, CRCP, SNRPD3, PSMD12, RPS10, ZNF587B, RNPS1, ADA2, ZNF254, PPP5C, CTDSPL2, ZNF341, PUS7L, CENATAC, ZNF518A, ANXA8, PSKH1, COMT, C19orf47, DCUN1D1, ESRRA, GOLGA1, PARP15, PGAP2, CCDC138, ENTPD1, DYNLT2B, STAM, CREB5, CLHC1, SUMO2, LRRFIP2, ERV3-1-ZNF117, ST3GAL3, COG8, KCTD13, PGGT1B, USP4, HM13, OGFOD3, PRORP, PLOD1, TEP1, CRYZL1, ANAPC16, MRPS21, CNGA1, MTG2, TAF8, CLNS1A, MCM8, MRPL42, FAM110B, ACAP2, DFFA, GTF2H2C, TBC1D9B, GRSF1, POM121C, TRAP1, SDHAF3, EMC1, ELOVL5, LSG1, FXN, RNF125, METTL2A, CENPM, ZNF786, SLC37A3, PARVB, MTCH1, UGGT1, PSPH, RDH13, NIPBL, TSC22D4-C7ORF61, POLR1C, RAB11FIP3, SNX5, IGHMBP2, MFSD2A, PHF6, AHCY, IQSEC1, CEP104, HSD17B11, MTCL2, RRM2, NCBP2, WDPCP, GABPB2, MAD2L1, CCDC9, SLC60A2, RANBP2, MTRFR, SPG7, DNAJC1, PTPN11, LY6G5B, TMOD3, MPV17, ZNF70, KDM2A, MECP2, CYCS, CEP78, EIF2S3, CCDC134, PEAK1, SEPTIN6, UVRAG, PSME3IP1, MRPL12, NOP14, LY75, NPRL3, EIF2AK2, PKHD1L1, MEOX1, SPTBN2, MYRF, ARHGAP17, TAOK3, PACS2, HMGXB3, TPM3, ZNF431, ZNF335, HSH2D, NMNAT1, ORC2, NUP98, FRMD8, PLEKHG2, CNTLN, ZNF324B, TNPO3, VHL, FAM120A, SETDB1, DGLUCY, TNRC18, SPC24, TOR1AIP2, ZNF782, BRI3BP, SMIM14, AP1B1, LIN52, NUDC, ALMS1, GNL3L, RPL7L1, ENOSF1, RAD54L, ITPA, WNK1, DYNC2I2, LIMK1, ZNF587, IL27RA, MAML2, MOB3A, TUSC3, PITPNA, NUP155, SIK2, DHFR, PSMF1, FKBP11, PEX26, ECHDC1, ZNF827, SNRPA, FBXW8, CPT1A, PRKCSH, RPL31, CACNB1, GINS4, DLG1, CLTC, EPB41, ANAPC10, HERC4, S100PBP, HSD17B12, RPL34, SMG1, TRMT11, RABGEF1, FCHO1, HDAC9, HAUS3, PKNOX1, YIPF4, RPP14, TMEM192, CD22, NUBPL, UBE2O, GINS1, GTPBP10, MSANTD3-TMEFF1, CENPI, PRR14L, RAB2B, HIP1, GPR157, CDK18, SNX22, GYS1, TNFRSF8, PGPEP1, DHODH, SLC9B2, LYRM7, BTBD2, MACF1, MRPS25, QPCTL, HNRNPF, METTL21A, TTLL5, XPO7, INSR, PMS1, KIAA1586, TCAIM, ZNF559-ZNF177, PIP5K1C, BIVM, DAP, ST3GAL2, HSPA4L, DIS3, BMAL2, ZMYM2, IFT140, DUS2, ZNF346, CALR, DESI1, VKORC1L1, ZNF714, SGCE, ZNF621, FCRLB, CASP8, KCNQ5, PLCG2, STEEP1, MFSD11, MICALL1, LYRM4, INTS4, CENPN, LOC102723996, MGST1, MAD2L1BP, ACTR8, PHF19, RAD51D, SORL1, SMYD4, XYLB, TECPR2, ITGAL, FOXK1, TMCO4, RPL37A, PRKAR1B, TRIM66, WDHD1, LETMD1, TASP1, SLC33A1, SPPL2A, VPS33A, CENPP, FBXO46, GPATCH2, UBE2E1, UBXN2A, VPS35L, CHAF1A, TMEM44, STX5, NCOR2, ESYT2, RBSN, SAMD15, SGPP2, BORCS8-MEF2B, BRCA1, ZNF644, GGA1, ZMYND8, ZNF852, CLASP2, LZIC, AURKA, TANK, IL23R, ACO2, ESPL1, DARS2, CBFB, PROSER3, OCIAD1, CDKL1, UBE2V1, NDUFS1, DPH5, HFM1, PUS1, NUTF2, MCPH1, MYCBP2, ZNF789, SCO1, CCDC125, PDS5A, EPHB1, ACSBG1, TMEM132D, BNC2, WDR33, ZFAND3, WDR4, CFAP418, ERH, SP100, CS, NUP43, AP4S1, NAA38, SRRM1, WDR45, BDH1, PPIP5K2, SUPT6H, GPALPP1, ROCK2, POLH, IKBKG, ZNF101, BABAM1, MMS22L, KRIT1, KAT8, AHSA1, NOP58, DBF4, NDUFV2, PIBF1, ZNF708, SPAG1, TIRAP, ATXN3, SIN3B, CCDC69, GPN2, RSKR, PPP6R2, WIPI1, RBM14-RBM4, KCNJ14, XPA, MYBL2, POLR1B, PRRC2B, PPP3R1, XRCC4, NDUFAF2, PLIN2, DMAC2L, ELOVL6, CMSS1, TRMT2B, ZBTB8A, MRPS30, RBM8A, FRYL, EXOSC2, KLHL5, AKAP8, UBA5, SLC25A10, ZC3H12D, FBXL18, ZHX2, UPF3B, SASS6, MREG, RELB, CELF1, CNTRL, GAPVD1, MPLKIP, SCAMP2, ANKRD10, GJC1, PEX13, RAB10, MINDY3, MSH5, APOL1, OR51B5, CUL1, LRRC57, N4BP2L2, CNPY4, GINM1, SLC39A9, MTA1, SUGT1, ONECUT2, ZDHHC13, CD70, POGZ, MRRF, BMP2K, TRAF3IP2, SCAP, GMEB1, TOP1, SMIM7, ZC3H8, NAA20, ZCCHC7, CD300A, NUCB1, CKAP2, SCLY, SS18L1, R3HDM2, RPAP1, SNRNP70, ATXN1, AHCYL2, B4GALT2, ADAT1, HPS4, DNPEP, ANKS6, RPAP2, CLOCK, NFIC, MBD3, NRDE2, IRAK4, ACER3, CCDC43, SRC, SHPK, XPOT, ANKRD13D, CPSF2, EEF1AKMT2, UST, NCKIPSD, RBBP4, EVC2, L2HGDH, TRPM7, FANCA, TLE4, RABGAP1L, KNL1, TNIK, RBM3, NDEL1, ERV3-1, LRP5, KATNBL1, SARS1, AATF, SHLD1, PTP4A2, ZFYVE28, TGFB1, HDIP1, CSAD, CENPK, SPRYD7, NUP210, SYAP1, GBP6, MDM4, AAK1, CC2D1B, CNOT9, LMAN1, AGO3, DNAJC24, RNFT2, FERMT3, CPNE7, TRAPPC10, SFSWAP, ACOX1, HOOK3, ORAI2, MRI1, ZNF33A, LIMD1, PTER, MYL12BP2, CEP76, BCL2, FOXP1, PLCB1, TOP3A, CCDC51, FASTKD1, ADK, NUP153, GATD1, LETM1, ARPC4-TTLL3, ATP6V1E2, TPRA1, RNF168, TRAF3, SMCO2, CEP83, TAPBP, GSTCD, SEC14L1, LY75-CD302, LARP4B, MND1, THOC1, PWWP2A, KLHL27, SLC35E1, SRP9, XNDC1N, CBR4, UTY, DRG2, PIGV, SSH2, HNRNPA1L2, UXT, GCN1, CSTF1, TTL, ING5, ARPC2, DENND1A, TAF6L, RINT1, MRE11, ZRANB1, RPS10-NUDT3, CCSER2, ATP2A2, DNM2, TPTEP2-CSNK1E, IL4I1, NEU3, QPRT, FBXO17, EIF4G3, RANGAP1, MYO19, POLN, PPA2, SYMPK, ASPM, RNF13, PSIP1, PRKAR2A, FXR1, NDE1, STARD4, PISD, GK5, DTWD2, LOC124900165, PALS2, NSD1, DMC1, SLC25A3, UTP6, NLGN4Y, RPL23A, PCCA, POLR1A, RHBDD1, NSD2, SLC1A5, MYH3, NDUFV3, RABEP1, PON2, STS, UBAC2, MFSD12, TWSG1, RABEPK, VOPP1, CIITA, CAMTA1, SSTR2, MVB12A, YY1AP1, CLPX, TLCD3A, RCSD1, RRP36, NFE2L1, LMAN2L, ZNF41, FGD3, MAP4, HELLS, RPL14, CTSC, COX18, NPIPB5, ACTR3C, TAF1B, MNAT1, RILPL2, RHOT1, PDF, RGS5, RNF115, PKMYT1, MED18, CLPB, PTGR2, PMM2, ZBTB25, ZNF839, METTL8, DNAJC5, NIPA2, IKZF3, PARD6G, CEP57L1, UBE2G1, TXNDC15, SFT2D2, AKT2, CHID1, USP48, KIF18B, PHACTR4, SRFBP1, WWC3, TM9SF4, DUSP14, CYP20A1, TCTN3, STX8, CLIC4, KMT2C, PTBP1, NFATC3, ALG8, CAMKMT, DPY30, PRKCB, CCAR1, SNRPD1, TADA2A, TMEM230, CLIP2, CALN1, NR6A1, NCAPG2, CNPY3-GNMT, TLR10, ANKRD11, NCOA3, AP3D1, CWC27, TGS1, ZNF337, XPNPEP3, VPS29, ANP32B, RFFL, YEATS2, BTBD3, MELTF, NOL9, SARM1, TRIM14, DNM1L, NCOA7, NOM1, SLC25A15, DEAF1, FAM107B, BMPR2, MBP, SMU1, PRIM2, TMTC1, UNK, MED21, ANK2, TMEM238, OMA1, TCF12, MAP2K2, C2orf81, AUH, LIMS1, CAPRIN1, ZNF655, CARNMT1, C17orf75, PHF12, ARIH1, CHST7, TACC1, GBP4, MAST2, IFI16, MRTFA, ZSWIM9, DLGAP1, PRR11, DHX34, NFKBID, NDUFAF1, SH3BP2, RBM6, LLPH, CC2D1A, TRUB2, H2AZ2, COQ4, ZNF544, PEDS1, POLR1D, ATOX1, NEK9, SUMF2, METTL16, EBPL, CLINT1, LRPPRC, ZNF785, TNFAIP8, GMPS, HSF1, MDM2, COL5A3, NDC80, SDHAF4, TTF2, NUP62, PIP5K1A, MCUR1, ZSCAN30, PIGL, ANKRD17, ARID5A, GCFC2, TMEM120B, PSMB2, MTFR1, AKAP13, MAPKAPK5, AKAP9, COLGALT1, HTD2, TBL1XR1, SLC39A8, RAD51B, INPP4A, EXO1, FOXRED2, SHLD2, CAB39, PCLAF, AP2B1, UPF2, ST6GAL1, PAX5, CSNK1A1, TPGS2, ZNF700, HEATR3, METTL6, CDK13, PI4K2B, SLC20A2, KNOP1, RIPOR1, SLC30A5, SLC16A5, ILF3, IQCB1, PCNX1, TFE3, CLSPN, PSD4, SERINC3, DENND4A, VPS36, RPTOR, NSUN3, GPR132, ZNF3, ZNF559, C2CD3, ZNF721, SSR3, ATR, AFG2A, MAP3K2, F11R, FARS2, NFAT5, MACROD1, FRMD4A, RCOR3, FANCD2, NSUN6, GPI, CELF2, KIF1C, TSC22D4, RFT1, TNFRSF9, LONP2, IL6ST, MLH1, PFKFB3, PDE10A, HLCS, PDSS1, APOOL, MTHFSD, ADCY6, FNBP1, APBA3, RPIA, AKAP8L, APOL6, XIAP, IGF2BP3, TIMM50, THOC5, SPN, PDP2, FAM20B, SLC35F5, NMRAL1, ABHD14B, UIMC1, CHAF1B, FAR2, SCRN1, TBC1D16, CIT, CTSS, SLC9A7, POLR2D, GFOD2, CD40, ZNF417, AK3, GLE1, METTL2B, MALT1, CFLAR, OTUD5, DCAF16, ZFAND6, NPLOC4, R3HDM4, DNHD1, MSTO1, SIL1, CCDC124, PDPR, MAVS, CA13, PKN2, NICN1, KAZN, TOP6BL, DDT, SEPTIN9

Column: Table2.xlsx-Table_S2-Unnamed_1
Genes (940): BMAL2, KLHL22, LYN, PMS1, GCFC2, RMI1, XPOT, EEFSEC, LRFN3, ATOX1, C1orf159, SLC35F2, MND1, KIF18B, CEP104, SENP5, PEX26, TASP1, TOR1AIP2, PHF19, GSPT1, SEPTIN9, PEDS1, NDC1, ZNF789, DDX10, PIKFYVE, KRIT1, MRPS21, ARID1B, UBE2E1, CDK13, LIMS1, NLGN4Y, RAB27A, CEBPZOS, INPP4A, AHSA1, ARID5A, MSH5, POLH, TRPM7, LSG1, ZMYND8, ZNF655, SGPP2, RBSN, POU2F2, RABGAP1L, WWC3, TMEM91, GRSF1, PGGT1B, NOM1, SNX22, TRIM27, RPL37A, NDUFV3, SLC33A1, SP100, SDHAF4, NCKIPSD, UVRAG, TTLL5, KNOP1, OSBPL9, THOC1, ZNF587B, SLC60A2, CREB5, SETD9, MVB12A, AFG2A, EMC1, TUSC3, IPPK, ATR, ZGRF1, PRKAR2A, KATNBL1, AP4S1, CRYZL1, LETM1, UNK, DNAJC11, CLHC1, SNRPD3, ITGAL, CFAP418, CTDSPL2, LRRC57, NDEL1, CTSC, STAU1, DUS2, RAD51B, TMEM44, TRAF3IP2, CCDC43, DBF4, P2RX5, MSANTD2, RANGAP1, MYRF, RAB11FIP3, ATXN1, ANKS6, TBL1XR1, ETV6, TCAIM, WDR33, SLC35E1, NSUN3, MTCH1, PGBD4, CCR1, SMIM14, LETMD1, APOL6, PCNX1, DAP3, MSANTD3-TMEFF1, CCDC69, GSTCD, DTL, FAM120A, IKZF3, OCIAD1, TGS1, LZIC, THADA, LARP4, PIP5K1C, SLC39A8, PSMF1, PDE10A, PGPEP1, CLNS1A, KLHL5, DHX34, EIF3M, GLE1, FAM227A, STAM, CEP76, TICAM1, MDM2, POM121C, APBA3, NAA20, IFT140, ICAM1, ZNF827, KDM2A, CLASP2, CENATAC, EPB41, HNRNPA1L2, NFIC, RFT1, PON2, NOP58, PPIH, TXNDC15, GTF3C4, ZC3H8, FANCA, MNAT1, MYO19, TOPBP1, ZBTB8A, TMEM192, MMACHC, MTG2, LYRM7, TRMT11, HDAC9, HOOK3, GK5, UST, DTWD2, NUP155, R3HDM4, PSMB5, SEPTIN6, RNF13, AFMID, TGFB1, SLC35F5, B4GALT2, KNL1, SIN3B, KANSL3, AHCY, GTPBP10, MBP, MAD2L1BP, MREG, SDHAF3, SRPK1, HERC4, POLR1A, FBXL18, MFN1, PCCA, ZNF714, AP1B1, CRCP, CALR, FAM111A, ARFGEF1, DHODH, XPNPEP3, GATD1, ESPL1, NMRAL1, SLC16A5, GJC1, ST3GAL2, NTAQ1, STARD4, POLN, CHST7, DMAC2L, POGZ, LRCH3, SCAP, MRE11, ANKRD13C, ATM, SGCE, TRUB2, CCAR1, METTL14, RPL36A-HNRNPH2, ZNF41, TNK2, BICD1, DIDO1, DNAJC5, OR51B5, ZNF33A, SARM1, CENPM, ACSBG1, CHAF1B, MMS22L, CCSER2, PSIP1, DHFR, WDR45, HAUS3, ZDHHC18, NUP153, ZNF69, CTSZ, SPN, TAF1B, GINM1, NR6A1, TTC39C, FTSJ1, ZNF559, TBC1D9B, KCNQ5, ERCC6L2, ZNF346, SEC13, MTHFD1L, PHACTR4, NDUFAF1, IQSEC1, ARPC4-TTLL3, CPNE7, FOXRED2, PEX14, ANP32B, PTER, PI4K2B, NDUFAF2, RBM3, TRPV1, NRDE2, MSTO1, PIEZO2, LY75-CD302, SIL1, UGGT1, APOOL, KLHL18, SPG21, KAZN, TMOD3, IL23R, SACK1G, POLA1, SCRN1, CIT, ANGPTL6, TMEM35B, TLCD3A, CCDC124, TIRAP, GCH1, GFOD2, SMG6, ZMIZ2, IL17RA, CLSPN, SYAP1, COMT, NUP62, NCOA3, GEMIN6, NCBP2, GABPB2, RNF115, RPL14, TOP3A, VPS29, GGA1, VHL, ZNF544, MECP2, TNRC18, ACO2, INTS7, MAST2, FCHSD2, ALMS1, POFUT4, CSNK1A1, UBE3D, PLCB1, SLC25A10, ZNF432, AP2B1, XIAP, RPL36A, BNC2, RREB1, GNAI3, CLPB, C2CD3, SUGT1, RAB10, MRRF, ACER3, IFNAR2, SREBF2, PHF6, UBE2O, XPA, SPG7, SNX14, XPO1, RNFT2, TPTEP2-CSNK1E, NSDHL, RINT1, THOC5, H6PD, CC2D1B, TTLL3, MRI1, ZSCAN30, PITPNA, FRMD8, RGS9, MTA1, ELOVL5, KIAA1586, MYH3, KIF1C, NUP98, MALT1, CLOCK, GMPS, ZNF726, USP54, ATXN3, MED21, KIF3B, GINS1, CHAF1A, TIAL1, PTP4A2, FNBP1, UBE2V1, PCLAF, DHX33, SARS1, STX8, TMEM238, IFI16, RPL38, MYL12BP2, CD40, NOP14, TNPO3, CHID1, MELTF, PKMYT1, RHOT1, PALS2, SLC25A33, CSAD, NICN1, KLF13, SMIM7, LIMK1, EIF4G3, TOP1, ADK, COQ4, SERINC3, NUDC, NEK9, CYP20A1, HELLS, CAMKMT, RBBP4, TAF6, IL6ST, ZNF644, MEOX1, ZSWIM1, ASPM, MAP2K2, LOC124900163, BRI3BP, VTI1A, LRPPRC, MCUR1, JMJD1C, FBXO41, RPL7L1, CC2D1A, C19orf47, SNX25, TRIM13, NPRL3, EXOSC2, TAF6L, TIMELESS, ZNF335, IMPA2, CENPP, TMTC1, SSTR2, GRK5, ANKRD10, PWWP2A, ZDHHC13, NDUFB2, CENPI, ZNF324B, XKR6, UBA5, BMP2K, SLF1, HFM1, HEATR3, TAF8, L2HGDH, NUDT15, CERS5, ATF6, GCN1, IRAK4, ZNF700, AURKA, PPP5C, LRRFIP2, LIMD1, CREBBP, ORMDL2, METTL2A, GTF2H2C, CALCOCO2, ILF3, BTBD2, DENND4A, SRRM1, TANK, CCDC9, KAT8, DIS3, CNPY3-GNMT, C17orf75, HTD2, TECPR2, MFSD11, ANK2, KYAT1, SUPT6H, ZGPAT, LY75, RSRC1, CHD4, LARP4B, TNFRSF9, METTL8, INTS4, FAR2, TRAF2, MTRES1, PSPH, H2AZ2, LOC124900165, ZNF101, MAPK1IP1L, TPRA1, TRIM14, ANKRD17, TP63, ECHDC1, NUP210, GPR75-ASB3, CPT1A, SSR3, TRAF3, PDS5A, NMT1, RBM14-RBM4, KCNJ14, NAA25, TNFRSF8, PRKCB, SHLD2, NMNAT1, FAM20B, DUSP14, AGO3, MTCL2, CBFB, DDT, SCO1, CD22, IGHMBP2, MRPL42, YY1AP1, RGS5, UXT, TMEM97, AKT2, GPALPP1, SMYD4, NDC80, MFSD12, SS18L1, PSKH1, UTP6, FKBP3, SMU1, TRIB3, XPO7, SPTBN2, CNTRL, SNRNP70, SLC20A2, ORC2, TMEM230, ICMT, MPV17, DESI1, SMCO2, FAM110B, DPH5, SNRPN, PACS2, ARIH1, RBM8A, CAMTA1, CSTF1, RRP36, ZNF589, CCDC138, NUP43, CBFA2T2, HMGXB3, POLR1D, PDPR, GYS1, TMEM132D, DMC1, SMG1, SYMPK, ORC3, FCHO1, VPS35L, DCTD, DNPEP, ALKBH1, PLD3, PIGL, CYCS, IL27RA, R3HDM2, MAP3K5, N4BP2L2, RSKR, MIIP, RFC3, TFDP2, NHSL1, EXO1, PDF, HLCS, MICALL1, CYSLTR1, CARNMT1, TPGS2, NAA38, KRI1, RABEP1, SRP9, STAT5B, MTHFSD, SPRYD4, PDSS2, LRBA, UBAC2, CALU, PRRC2B, SMARCC1, CLINT1, VPS41, RAD51C, TNRC6C, PIP5K1A, TCTN3, TMEM245, IL4I1, CNN2, ZNF721, KEAP1, LONP2, IFT56, KCTD13, ZFAND3, CAPRIN1, DNM1L, GNL3L, TPM3, EIF2AK2, RBM6, NEU3, MARK3, PRR14L, HSD17B12, VKORC1L1, TRMT2B, F11R, RAD51D, TOR3A, ANAPC16, ORAI2, NPIPB13, ST6GAL1, EEF1AKMT2, NFATC3, GMIP, IFNAR1, TAPBP, FRYL, NPLOC4, ANAPC10, BABAM1, FBXL4, SHPK, SFT2D2, DOCK2, CD300A, CACNB1, PRR5-ARHGAP8, BDH1, TACC1, FARS2, CLPX, CMSS1, ZNF724, ZNF587, PBX4, SNRPD1, NSD1, FRMD4A, AATF, IQCB1, NDUFV2, RPS6KA1, SLC22A23, RIPOR1, SRFBP1, MAD2L1, DLG1, MRPS30, PKNOX1, C1orf50, RELB, FAABTP, MRPS9, CBR4, PTPN11, CD48, DEAF1, TIMM50, ARPC2, SLC9B2, SPRYD7, RPIA, YEATS2, ZFYVE28, FASTKD1, FXN, ERH, COMMD10, ALG8, TRIM35, NDUFB7, SRD5A1, TRIM66, MOB3A, ENTPD1, HIVEP2, SNX5, CLTC, RANBP2, OMA1, TMEM39B, TMEM138, MACF1, BRCA1, NSD2, COLGALT1, LIN52, GPATCH2, NDUFS1, SH3BP2, KDM4A, MAPK8, GOLGA1, ZDHHC4, LMAN1, TCFL5, PAX5, HSD17B11, GPHN, CD70, TTL, HSH2D, SPECC1, TMEM120B, DCAF16, AK3, SSH2, COL5A3, NSUN6, ZBTB25, ZFYVE16, AKAP13, MAVS, CENPN, DGLUCY, TM9SF4, RABEPK, TOP6BL, ACTR3C, SCMH1, QPCTL, HDIP1, CASP8, ABHD14B, ADA2, PISD, YIPF4, PRR5, SLC30A5, USP4, DAB1, S100PBP, OTUD5, GRAMD1B, TNIK, FOXK1, SENP6, MBD3, XNDC1N, CEP78, VOPP1, C11orf58, MFSD2A, HSPA4L, MOSMO, RBFOX2, FBXO46, PROSER3, MRPS25, TLR10, PTBP1, GINS4, EIF2S3, METTL2B, GBP6, TSC22D4-C7ORF61, STEEP1, CPSF2, MYBL2, NFE2L1, NOL9, PARVB, GNE, ANKLE2, PRKCSH, FCRLB, ZNF852, MCM8, FBXO17, RCSD1, AKAP9, PARD6G, SPPL2A, MDM4, ITGB3BP, RCOR3, SCFD2, RPP14, NLRP1, TPCN1, PEAK1, STS, PLEKHG2, FCF1, LRP8, AKAP8, SRC, NUTF2, TSC22D4, HSF1, DNAJC24, CUX1, ZNF782, PUS1, CERS4, SAMD15, HIP1, ADAM22, ZNF417, POLR2H, LY6G5B, LOC102723996, CELF2, DNHD1, CIITA, SPINDOC, NCAPG2, PRIM2, TMEM106A, ZNF710, AAK1, RILPL2, CEP57L1, APOL1, METTL16, RAB2B, GPN2, PLIN2, CCDC51, ZCCHC7, PRR11, SPAG1, CDC73, BIVM, PEDS1-UBE2V1, PSMC3IP, SNRPA, ZMYM2, CALN1, DPY30, NT5M, ZNF559-ZNF177, IVD, CNOT9, PHF12, MRTFA, LMNB1, PGAP2, AP3D1, TWSG1, PHF7, STAG1, COG8, VPS36, COX11, PPM1A, RNF125, MLH1, SIK3, ZHX2, RABGEF1, CNST, RRM2, PLCG2, MGST1, MED1, SNURF, MED13, DYNLT2B, KLHL27, SLC25A15, MAML2, PKHD1L1, ZNF639, PIBF1, ZNF780B, GBP4, DFFA, TADA2A, SLC25A3, WDHD1, ZNF708, PPP6R2, TLE4, UBXN2A, CD46, PPIP5K2, TEP1, SMIM45, PITPNC1, POLR1C, WDR4, TRAPPC10, DYNC2I2, PSD4, MYCBP2, FKBP11, INTS8, FBH1, DENND1A, XRCC4

Column: Table2.xlsx-Table_S2-Unnamed_2
Genes (424): PITPNC1, CARNMT1, RGS5, GMIP, PSME3IP1, UNK, NUP62, RNFT2, CLHC1, GRAMD1B, MFSD2A, ZNF714, STAM, CLPB, THOC5, ZNF417, GINS4, CLTC, ATOX1, NDUFV2, SUPT6H, CENPM, INPP4A, CNN2, VKORC1L1, DCAF16, ZNF827, POLR1A, GATD1, ANK2, TNFRSF8, MSH5, PCCA, ZFYVE28, CLSPN, SSH2, DTL, RSKR, KCNJ14, CAMTA1, IRAK4, PSKH1, TASP1, TMEM132D, KNOP1, SNX22, FAM110B, SREBF2, HNRNPA1L2, ZNF780B, PTER, SARM1, GCFC2, TNK2, PGAP2, UGGT1, ERCC8, ILF3, CSAD, KCND2, KCTD13, NXF1, BRCA1, GFOD2, STK33, VTI1A, SEC11C, DNPEP, BNC2, NDUFS1, TFDP2, RAD51B, SNX14, SLC20A2, ATXN1, NSD1, CERS4, ACTR8, B4GALT2, PWWP2A, IFNAR2, SPIN1, SPC24, PRCC, ANAPC16, ZNF559, MRPL42, RAB11FIP3, TNFRSF10B, MLH1, ARPC4-TTLL3, LONP2, HAUS3, PMS1, CBFB, FNBP1, ORC2, SMIM14, PLEKHG2, OSBPL8, ZNF589, DEAF1, TANGO2, PPP6R2, SNX25, RMI1, MYH3, ZNF789, ST3GAL2, NR6A1, ZDHHC13, MTHFD1L, UST, TMEM106A, GPATCH2, TAPBP, QPRT, C11orf58, GLE1, AURKA, LRRC49, CPNE7, ZNF559-ZNF177, CLCC1, KIAA0753, ZSWIM9, SEPTIN6, VPS29, YIPF4, NIPA1, PRKCB, SDHAF4, PPIP5K2, MAML2, POLR2A, RBM14-RBM4, CC2D1B, FBH1, SYAP1, MDM2, IFI16, MTHFSD, USP4, AP2B1, VOPP1, GK5, CHAF1B, PEX26, DOCK2, NPRL3, DMAC2L, SP100, TSC22D4, KIAA1586, GCN1, PIBF1, VPS35L, TCTN3, SNRPD1, TXNDC15, AAK1, NOM1, KAZN, LRRFIP2, RPL7L1, RBSN, CLINT1, FARS2, NLGN4Y, CEP78, WDFY4, RBM23, RTEL1, C19orf47, TRAF3, IQSEC1, KLHL22, DDT, APOL6, PSPH, CENPP, ZNF587B, TRUB2, PROSER3, GCH1, CALR, LIMS1, MED1, TMEM131L, MVB12A, SLC39A8, HIP1, PDE10A, LIMD1, ZC3H12D, TOPBP1, EIF4G3, FBXO48, PFKFB3, DFFA, TOP6BL, GNL3L, SIL1, MNAT1, IQCB1, SENP5, CACNB1, PRKAR1A, KLHL27, PKNOX1, ARSG, MBP, MYO19, SS18L2, TACC1, RABEP1, NOL9, KAT8, SPRYD4, BMP2K, SSR3, ENTPD1, FAR2, N4BP2L2, SLC35E1, AKAP9, MFSD11, PARVB, PEAK1, ZCCHC7, TRIM14, SFSWAP, UXT, PSME4, UBAC2, IFT140, NFATC3, ALG8, AK3, FOXRED2, RINT1, HIVEP3, SCO1, DNAJB12, POGZ, PIGL, TNFAIP8, POLH, PSMF1, L2HGDH, NCBP2, CENATAC, ZNF41, TLR10, ANXA4, ZFAND3, ERCC3, COX11, TRAF2, CALN1, RAB2B, USP15, LY6G5B, MGST1, CD40, TMEM192, PGBD4, POLR1C, SGPP2, MIA2, SGCE, SMYD4, EPB41, FCHO1, FANCA, PHACTR4, ANKRD10, KCNQ5, CASP8, MAPK1IP1L, NFE2L1, PHF19, RPL23A, RHOT1, AHCY, DNAJC5, CD48, CENPK, SMIM7, CENPI, NICN1, LRPPRC, NDUFV3, TANK, ANAPC10, TMEM238, BAZ1B, TNRC18, DNM1L, SPN, ZNF839, MAVS, DNAJC24, CEBPZOS, NOP58, R3HDM2, MDM4, XNDC1N, CREBBP, LARP4, LYRM7, UBA5, MTCH1, TNRC6C, TP63, PRR14L, PIP5K1A, DGLUCY, CNPY4, RILPL2, POLN, BRI3BP, LARP4B, VPS36, NCOA7, ZFYVE16, MPV17, TUSC3, AKT2, GGA1, RANBP10, PDS5A, NPLOC4, AHSA1, KIAA0319L, PCNX1, POLR1D, CSTF1, KNL1, CELF2, ECHDC1, COQ4, S100PBP, GBP4, PDPR, PIP5K1C, TMEM230, CNTRL, GMPS, WDPCP, PLCG2, PSIP1, FRMD4A, SAMD12, SENP6, ARIH1, PAX5, ELOVL5, ZMYM2, HELLS, ANKRD13C, TOP1, SAP18, CBR4, PIEZO2, DMC1, OR51B5, GSTCD, FHIP1A, TFE3, TSC22D4-C7ORF61, ACO2, FAM111A, ZNF587, PLCB1, AFMID, ACSBG1, CHST7, DYNC2I2, CENPN, DHX34, EEFSEC, ZNF708, STARD4, MRI1, NUP43, COQ5, FRYL, ZNF544, PRKCSH, IL4I1, RBM3, RNF125, PON2, CD22, SMCO2, HOOK3, QPCTL, AKAP13, PSD4, TECPR2, DAG1, SLC7A5, F11R, TPRA1, HSD17B12, TNIK, ZNF335, ACTR3C, ZBTB25, SS18L1, TRIM66, KDM2A, TTLL3, TLE4, STRN, SRD5A1, ARPC2, SCMH1, LOC124900165, CDK13, CLOCK, RAD51D, SASS6
